Paper: PMC7873559
Gene lists read by software from the paper's tables and supplementary files (Rummagene). Names were converted to human gene symbols, whatever the organism studied; row order is not kept.

Column: Table_1.xlsx-Rescued_by_both_drugs-Gene_symbol
Caption: to identify proteins rescued by either MG132, bortezomib or both ( Figures 2A , **Table S1**)  Click here for additional data file
Genes (33): RGCC HOXA11 SETX ARHGAP35 MLKL ZFP36L2 CCN2 HLTF TOX CFLAR CITED2 SNX16 TFAP4 ANAPC1 ZMYND11 TCEAL4 STK32B CDC42EP3 MEN1 TADA1 RGL2 FRMD6 DAXX MORC3 CCDC71L MED20 RPS6KA4 RALGPS2 SP100 RFLNB ZBED1 PTPN14 LAYN

Column: Table_1.xlsx-Rescued_by_MG132_only-Gene_symbol
Caption: to identify proteins rescued by either MG132, bortezomib or both ( Figures 2A , **Table S1**)  Click here for additional data file
Genes (21): NLGN2 DENND2A HYCC1 CHST14 DKK3 NEDD4 ADAMTS1 GLT8D1 DIMT1 PCDHGC3 AHR PDZD11 GLG1 WWP2 RNF150 BEND3 ZNF668 PKNOX1 PCDHGB2 CNTNAP1 DAPK2

Column: Table_1.xlsx-Rescued_by_bortezomib_only-Gene_symbol
Caption: to identify proteins rescued by either MG132, bortezomib or both ( Figures 2A , **Table S1**)  Click here for additional data file
Genes (9): SUGP2 HACD1 PCDHGB5 LMAN2L NACC2 AJUBA DLC1 RBPMS HOXA13

Column: Table_1.xlsx-Rescued_by_neither_drug-Gene_symbol
Caption: to identify proteins rescued by either MG132, bortezomib or both ( Figures 2A , **Table S1**)  Click here for additional data file
Genes (80): ITCH USP53 PLXNA3 C1orf198 CRTC1 ATP13A3 SYNPO KLHL42 MAP3K2 FILIP1L NAV3 TGFBR2 C4B DCBLD2 COL1A2 BICC1 LDLR SEMA3C STC2 PLSCR3 TTC3 NAV1 THBS1 COL5A1 GREM1 LRP8 GPR176 GLIPR2 COL1A1 CBX6 PRRX2 APOB TOX2 JAG1 STK17B SNX17 PMS1 KCTD20 SH3BP4 CCDC50 F3 ANGPT1 LIMCH1 TPM1 SAMTOR CLMP SCUBE3 ADAM12 CRIM1 NFKBIE COL3A1 SPARC CETN3 TTC12 TBK1 ENAH CCND3 PTPRD CD248 CDH2 ANAPC4 MET NR2F1 PHLDA3 TGM2 DIXDC1 ITIH3 ALOX15 GOLM1 EPHB4 DNAJC25 STING1 NYNRIN SERPINE1 PTRH1 TXNIP FST SHROOM3 CXCL12 MRC1
